Paper: PMC8260984
Source: Rummagene, which extracts columns of genes from supplementary tables. Genes are given as human symbols even where the study used another organism, and not in the table's order.

Column: fmicb-12-673509.nxml--LTP
Caption: LTPs may provide potential avenues to develop specific and pan-viral inhibitors (as mentioned in **Table 1**)  Antivirals targeting lipid transfer proteinOSBPGLTPCERTNPC1L1NPC1
Genes (5): CERT1, GLTP, OSBP, NPC1L1, NPC1
